Paper: PMC11127455
Gene lists read by software from the paper's tables and supplementary files (Rummagene). Names were converted to human gene symbols, whatever the organism studied; row order is not kept.

Column: 12951_2024_2554_MOESM1_ESM.docx-1-Gene_name
Genes (5): GAPDH, TTN, IL1RN, RPS18, PGK1
